Paper: PMC8404328
Gene lists read by software from the paper's tables and supplementary files (Rummagene). Names were converted to human gene symbols, whatever the organism studied; row order is not kept.

Column: 12864_2021_7935_MOESM1_ESM.xlsx-Supplementary_Table_12-Unnamed_19
Caption: compiled a benchmark source of disease modules and summary statistics of GWAS datasets from **1**  Additional file 1 : Supplementary Table 1–14
Genes (217): AP2S1 ZAP70 NGF BCL2 MAPK14 CD86 ERBB2 HSP90AA1 AP2M1 MAPK11 MAPK1 DNM3 RAC2 MAP2K1 NTRK1 NCAM1 PAK1 PTPRC CD3G JUN CD3D PIK3CA HLA-DRB1 VWF PXN IRF7 HLA-DPB1 BID CLTC PLCG2 AP2A1 TRIM24 PIK3CD PTEN GNG2 BDNF AKT1 IL6 IFNG EPS15L1 PIK3CB TNF AKT3 IL10 GRAP2 PIP5K1B HLA-E INPP5B VEGFA EPHA2 PRKCE HDAC1 CD44 CBL NRIP1 HGF TGFB1 SH3GL2 CCNE1 PTK2B IRF4 HIF1A PPP2CA PRKCZ RAF1 SMAD4 HMGB1 SHC1 ABL1 STAT3 DNM2 CD74 CASP8 ITGB2 IRS1 BCAR1 VAV1 HSP90AB1 INS CD80 STAT5A HLA-A RAP1A SOS1 CTNNB1 NGFR MAPK8 PTPN11 CDH1 RAB7A LCK CDK2 ITGAV CASP3 PRKCA PTK2 HRAS DAXX BRCA1 ESR1 ITGB3 IRF1 RAC1 GNAI1 AP1M1 EGF PGR HCK CDC42 SIRT1 BCL2L11 RB1 GAB1 PIK3R2 TP53 DYNC1H1 EDN1 PRKCD PLCG1 CEBPB IQGAP1 SRC CCND1 CXCL12 SEC13 SPP1 PCNA SMAD2 CXCR4 PTPN22 TRIM25 VCAM1 CD3E PIK3R3 AKT2 CDK4 KRAS IRF3 JAK2 EZH2 GSK3B FGF2 STAT1 GRB2 PIP5K1A DYNLL1 AP2B1 PDGFRB PPP2R1A MAPK3 NRAS CREBBP KDR CD28 NR3C1 ARID1A DNM1 PTAFR NFKB1 PTPRJ CTSS RET SMAD3 KIT EGFR TLN1 RUNX1 IL4 UBE2I CD247 PPARG MAPK9 JAK1 APP IGF1 CLTA MET CSK LCP2 PARD6A STAT6 MMP9 PIK3R1 GNB1 CD4 CCNA1 RHOA FGG FN1 SPHK1 PTPN6 PDGFB RASA1 RAP1B FYN PRKACA CSF2 PRKCI PRKCQ CRKL YWHAB CARM1 MAP3K5 HLA-DRA SP1 ICAM1 MYC PRKACB SPTBN2 BCL6 ATF2 RELA EP300 ITGB1 AP2A2 RUNX3 SYNJ2
